Paper: PMC9106807
Source: Rummagene, which extracts columns of genes from supplementary tables. Genes are given as human symbols even where the study used another organism, and not in the table's order.

Column: NIHMS1760573-supplement-Supplementary_Table_1.xlsx-25MayEdit-Unnamed_2
Caption: pathogens, including those that trigger autoimmunity,36 as well as in some studies in ASD27,28,37 (**Supplementary Table 1**)
Genes (10): CCL3 CSF1 CXCL8 EGF IL10 IL17F IL31 IL4 VCAM1 VEGFA

Column: NIHMS1760573-supplement-Supplementary_Table_1.xlsx-25MayEdit-Unnamed_3
Caption: pathogens, including those that trigger autoimmunity,36 as well as in some studies in ASD27,28,37 (**Supplementary Table 1**)
Genes (10): CCL4 CSF2 CXCL9 HGF IL13 IL18 IL22 IL7 LIF VEGFD

Column: NIHMS1760573-supplement-Supplementary_Table_1.xlsx-25MayEdit-Unnamed_4
Caption: pathogens, including those that trigger autoimmunity,36 as well as in some studies in ASD27,28,37 (**Supplementary Table 1**)
Genes (6): CCL5 CSF3 CXCL10 IL27 IL9 TNFSF10
